Paper: PMC9583544
Gene lists read by software from the paper's tables and supplementary files (Rummagene). Names were converted to human gene symbols, whatever the organism studied; row order is not kept.

Column: 12974_2022_2618_MOESM1_ESM.docx-0-Human_Gene
Caption: was quantitated relative to the house keeping gene GAPDH. Gene specific primers (Additional file **1**)  Additional file 1: Tables S1 and S2
Genes (22): ATF4, ATF6, CD80, CXCL10, DDIT3, EDEM1, GAD1, GAPDH, HERC5, HERC6, HSP90B1, IL6, IRF3, IRF5, IRF7, ISG15, SLC32A1, TNF, TNFSF12, UBA7, UBE2L6, USP18
